Paper: PMC7070801
Gene lists read by software from the paper's tables and supplementary files (Rummagene). Names were converted to human gene symbols, whatever the organism studied; row order is not kept.

Column: CTS-13-337-s005.docx-0-Genes_responsive_to_IL-21
Caption: of the 29 genes analyzed (BATF, IL6, LAG3, and SOCS3; Figure 5 and Table **S2**)  Table S2. Gene Expression Profiles following BOS161721 Dosing  Click here for additional data file
Genes (44): ADAM9, AUTS2, BANK1, BATF, BCL11B, CD19, CD27, CD79B, CD83, CXCL2, CXCR6, EGR1, FCRL3, GPR19, GZMB, IFNG, IL10, IL1B, IL21, IL21R, IL2RA, IL6, IRF7, ITGA6, LAG3, LAMP3, LBH, LDLRAP1, LRRN3, LY9, MS4A4A, MYC, NLRC3, NMT2, PRF1, SETBP1, SLAMF7, SOCS1, SOCS2, SOCS3, SRGN, TGFBR3, THEMIS, TNF
